Gene lists read by software from the paper's tables and supplementary files (Rummagene). Names were converted to human gene symbols, whatever the organism studied; row order is not kept.

Genes (20): ATF4, C1GALT1C1, CILK1, HSPA13, PIGB, PIGM, PIGO, PIGQ, PIGV, PIGW, PMM2, RBM4, RPS25, SLC35A1, SPCS1, SPCS2, ST3GAL2, TBC1D19, ULBP1, ZNF236
Column: elife08474.nxml--Gene_symbol
Caption: selected cells and compared this with the landscape of insertions in unselected control cells. **Table 1**  Selected list of genes enriched for gene-trap insertions after selection of ULBP1lowCD55+ cellsDOI: http://dx.doi.org/10.7554/eLife.08474.005PIGWPIGQPIGBULBP1PIGORBM4PIGVSPCS1PIGMC1GALT1C1SLC35A1ST3GAL2SPCS2HSPA13FLJ37453SLC17A9*RPS25ATF4PMM2NCRNA00167CRNKL1*ICKTBC1D19ZNF236

Genes (9): ACTB, ASNS, GAPDH, HPRT1, MICA, MICB, ULBP1, ULBP2, ULBP3
Column: elife08474.nxml--Target

Paper: PMC4629278
